Paper: PMC11047321
Source: Rummagene, which extracts columns of genes from supplementary tables. Genes are given as human symbols even where the study used another organism, and not in the table's order.

Column: animals-14-01181.nxml-Table_1-Sample_ID
Genes (10): ACKR2, C2, C3, C4A, C5, C6, C7, DIO2, MAB21L3, UBA7
